Paper: PMC5322336
Gene lists read by software from the paper's tables and supplementary files (Rummagene). Names were converted to human gene symbols, whatever the organism studied; row order is not kept.

Column: srep43201.nxml--Symbol
Caption: 51, 57, and 44 proteins specifically associated with IPF, INSIP, aPAP, and sarcoidosis, respectively (**Table 2**)  List of the top 15 proteins with enhanced antigenicity specific to IPF, INSIP, aPAP, or sarcoidosis cohorts relative to backgroundYWHAZTAGLN2RIMS4TFF2MRPS11HCP5RSU1PLCG2C15orf57ORMDL1IFI44LSPEF1FTSJ1C21orf2GARSLOXL2PEX2HK1NINJ2MX1DCXHVCN1ABI1BUD31CCDC106UCMAZMAT4TMEM79VSTM2ACSF2RHOXF2CXCL12SPSB3KIAA0513MEIS2UBE2D2LINC00663CDO1CBX3HYPKTSTD2SCAMP3TPM3ATRIPRPS6KB2TARDBPRIOK3SGOL1RAB20MFSD6DYNLRB2GDF10TBL1XDBR1CARD14MEF2DBCAS4TCEAL3
Genes (55): DCX MEF2D YWHAZ SPSB3 ORMDL1 GDF10 RIMS4 CCDC106 TAGLN2 UCMA TBL1X NINJ2 PLCG2 MRPS11 MX1 SPEF1 RAB20 RSU1 IFI44L DBR1 MEIS2 FTSJ1 RIOK3 RPS6KB2 CBX3 BUD31 TFF2 SGO1 BCAS4 HVCN1 VSTM2A CSF2 HYPK UBE2D2 ABI1 RHOXF2 CCDC32 TMEM79 SCAMP3 CARD14 TPM3 TARDBP LOXL2 TCEAL3 MFSD6 CDO1 DYNLRB2 PEX2 KIAA0513 ATRIP CFAP410 HK1 CXCL12 TSTD2 ZMAT4
